Paper: PMC12703295
Source: Rummagene, which extracts columns of genes from supplementary tables. Genes are given as human symbols even where the study used another organism, and not in the table's order.

Column: gutjnl-75-1-s002.pdf-4-Unnamed_0
Genes (5): CXCL5 ACTB ZBTB41 CXCR2 YTHDF2
